Paper: PMC6036303
Source: Rummagene, which extracts columns of genes from supplementary tables. Genes are given as human symbols even where the study used another organism, and not in the table's order.

Column: fendo-09-00343.nxml--Cytokine
Genes (9): IL11 IL4 IL15 CCL7 IL10 CXCL2 IL6 CCL2 CCL5
